Gene lists read by software from the paper's tables and supplementary files (Rummagene). Names were converted to human gene symbols, whatever the organism studied; row order is not kept.

Genes (24): DGKA, ITGA4, PLG, DRD1, PPARA, JAK2, AGT, TNF, PRKCA, RB1, NOS3, IL15, PPARG, SLC6A2, GUCY1A2, CNR1, NR3C1, AGTR1, PPARD, TCF7L2, CCL2, CTSD, MYC, HSD11B1
Column: 1755-8794-7-S1-S8.pdf-2-Target

Paper: PMC4101352
